Source: Rummagene, which extracts columns of genes from supplementary tables. Genes are given as human symbols even where the study used another organism, and not in the table's order.

Genes (11): CLSTN2, FCGR2A, IL13, IL23R, IL27, IL7R, INS, MST1, NMNAT2, PTGER4, REL
Column: v1.xml-Table_3-Locus

Paper: PMC3593718
